Paper: PMC12495632
Gene lists read by software from the paper's tables and supplementary files (Rummagene). Names were converted to human gene symbols, whatever the organism studied; row order is not kept.

Column: 13023_2025_Article_3982.nxml-Table_1-Family
Genes (11): ATP5PF, F10, F11, F12, F2, F3, F5, F7, F8, F9, MAMLD1
